Paper: PMC8432824
Source: Rummagene, which extracts columns of genes from supplementary tables. Genes are given as human symbols even where the study used another organism, and not in the table's order.

Column: pone.0248794.s005.docx-0-Subject_ID
Caption: compared to those with OUD. All data were fully anonymized before access (see the S1–**S5 Files**)  Medical profiles of fully anonymized patients used in the present studies.(DOCX)  Click here for additional data file
Genes (12): C6 C3 SUPT20H TBL1XR1 C7 C2 C9 PLAC8 C5 C12orf57 BBS9 C4A
